Paper: PMC6958675
Gene lists read by software from the paper's tables and supplementary files (Rummagene). Names were converted to human gene symbols, whatever the organism studied; row order is not kept.

Column: 13023_2019_Article_1291.nxml--Gene
Caption: the total population, less than half of the samples were negative (n = 930, **4**)  Most frequent pathogenic variants found by gene in Latin America (Top 25; N = 335 variants)DYSFSGCAGAACAPN3TCAPANO5SGCGFKRP
Genes (8): ANO5, CAPN3, DYSF, FKRP, GAA, SGCA, SGCG, TCAP
